Paper: PMC6565613
Gene lists read by software from the paper's tables and supplementary files (Rummagene). Names were converted to human gene symbols, whatever the organism studied; row order is not kept.

Column: mmc5.xlsx-credible_set_95-Unnamed_0
Caption: each of the 32 risk loci, we calculated 95% credible sets pre- and post-prioritization (**Table S4**)  Table S4: Full List of Variants in 95% Credible Sets Pre and Post Prioritization by fgwas, Related to Figure 3
Genes (20): ACAD10, COL8A1, B3GLCT, ABCA1, C3, CIMIP1, COL4A3, VEGFA, C9, CFH, LIPC, APOE, CNN2, CETP, CTRB2, ARHGAP21, TGFBR1, SLC16A8, CFI, RAD51B
